Paper: PMC10636957
Gene lists read by software from the paper's tables and supplementary files (Rummagene). Names were converted to human gene symbols, whatever the organism studied; row order is not kept.

Column: 12906_2023_Article_4244.nxml--Gene_Name
Caption: the interaction between the two by establishing a PPI network. In addition, we analyzed 15**2**  The top 10 genes in the PPI network for degree nodesJUNESR1NCOA1AKT1IL1BEGFRRELAEB1IL6NCOA2
Genes (9): AKT1 NCOA1 NCOA2 JUN EGFR IL6 RELA ESR1 IL1B
